Paper: PMC10798628
Gene lists read by software from the paper's tables and supplementary files (Rummagene). Names were converted to human gene symbols, whatever the organism studied; row order is not kept.

Column: pntd.0011872.s002.docx-0-Gene_name
Genes (5): PKP1, POF1B, DSC1, PHB2, RACK1
